Gene lists read by software from the paper's tables and supplementary files (Rummagene). Names were converted to human gene symbols, whatever the organism studied; row order is not kept.

Genes (53): PCDHA1 PCDHA10 PCDHA11 PCDHA12 PCDHA13 PCDHA2 PCDHA3 PCDHA4 PCDHA5 PCDHA6 PCDHA7 PCDHA8 PCDHA9 PCDHAC1 PCDHAC2 PCDHB1 PCDHB10 PCDHB11 PCDHB12 PCDHB13 PCDHB14 PCDHB15 PCDHB16 PCDHB2 PCDHB3 PCDHB4 PCDHB5 PCDHB6 PCDHB7 PCDHB8 PCDHB9 PCDHGA1 PCDHGA10 PCDHGA11 PCDHGA12 PCDHGA2 PCDHGA3 PCDHGA4 PCDHGA5 PCDHGA6 PCDHGA7 PCDHGA8 PCDHGA9 PCDHGB1 PCDHGB2 PCDHGB3 PCDHGB4 PCDHGB5 PCDHGB6 PCDHGB7 SLC25A2 TAF7 ZMAT2
Column: cd-24-0772_supplementary_table_s7_suppst7.xlsx-AMP_for_naïve_group-Unnamed_1

Genes (13): ACYP1 BATF DLST EIF2B2 FLVCR2 FOS JDP2 MLH3 NEK9 PGF RPS6KL1 TMED10 ZC2HC1C
Column: cd-24-0772_supplementary_table_s7_suppst7.xlsx-AMP_for_naïve_group-Unnamed_2

Genes (147): ADSS1 AHNAK2 AK7 AKT1 AMN ANKRD9 ASB2 ASPG ATG2B ATP5MJ ATXN3 BAG5 BCL11B BDKRB1 BDKRB2 BEGAIN BRF1 BTBD6 BTBD7 C14orf132 C14orf180 CALM1 CATSPERB CCDC197 CCDC85C CCDC88C CCNK CDC42BPB CDCA4 CEP170B CHGA CINP CKB CLBA1 CLMN COA8 COX8C CPSF2 CRIP1 CRIP2 CYP46A1 DDX24 DEGS2 DGLUCY DICER1 DIO3 DLK1 DYNC1H1 EFCAB11 EIF5 EML1 EML5 EVL EXOC3L4 FAM181A FBLN5 FLRT2 FOXN3 GALC GLRX5 GOLGA5 GON7 GPR132 GPR65 GPR68 GSC GSKIP HHIPL1 HSP90AA1 IFI27 IFI27L1 IFI27L2 INF2 ITPK1 JAG2 KCNK10 KCNK13 KIF26A KLC1 LGMN LYSET MARK3 MOAP1 MOK MTA1 NDUFB1 NRDE2 NUDT14 OTUB2 PACS2 PAPOLA PLD4 PPP1R13B PPP2R5C PPP4R3A PPP4R4 PRIMA1 PSMC1 PTPN21 RCOR1 RIN3 RPS6KA5 RTL1 SERPINA1 SERPINA10 SERPINA11 SERPINA12 SERPINA3 SERPINA4 SERPINA5 SERPINA6 SERPINA9 SETD3 SIVA1 SLC24A4 SLC25A29 SLC25A47 SPATA7 SYNE3 TC2N TCL1A TCL1B TDP1 TDRD9 TECPR2 TEDC1 TEX22 TMEM121 TMEM179 TNFAIP2 TRAF3 TRIP11 TRMT61A TTC7B TTC8 UBR7 UNC79 VRK1 WARS1 WDR20 WDR25 XRCC3 YY1 ZBTB42 ZC3H14 ZFYVE21 ZNF839
Column: cd-24-0772_supplementary_table_s7_suppst7.xlsx-AMP_for_naïve_group-Unnamed_3; cd-24-0772_supplementary_table_s7_suppst7.xlsx-DEL_for_naïve_group-Unnamed_17

Genes (28): ANKRD52 APOF ATP5F1B BAZ2A CNPY2 COQ10A CS ESYT1 GLS2 IL23A MIP MYL6 MYL6B NABP2 NACA PA2G4 PAN2 PRIM1 PTGES3 RBMS2 RNF41 RPL41 SLC39A5 SMARCC2 SPRYD4 STAT2 TIMELESS ZC3H10
Column: cd-24-0772_supplementary_table_s7_suppst7.xlsx-AMP_for_naïve_group-Unnamed_4

Genes (134): ABCA3 AMDHD2 ANTKMT ARHGDIG ATP6V0C AXIN1 BAIAP3 BICDL2 BRICD5 C1QTNF8 CACNA1H CAPN15 CASKIN1 CCDC154 CCDC78 CCNF CEMP1 CHTF18 CIAO3 CLCN7 CLDN6 CLDN9 CRAMP1 DECR2 DNASE1L2 E4F1 ECI1 ELOB EME2 FAHD1 FAM234A FBXL16 FLYWCH1 FLYWCH2 GFER GNG13 GNPTG GREP1 HAGH HAGHL HBA1 HBA2 HBM HBQ1 HBZ HCFC1R1 HS3ST6 IFT140 IGFALS JMJD8 KCTD5 KREMEN2 LMF1 LUC7L MAPK8IP3 MCRIP2 MEIOB METRN METTL26 MLST8 MMP25 MPG MRPL28 MRPS34 MSLN MSRB1 NDUFB10 NHERF2 NHLRC4 NME3 NME4 NOXO1 NPRL3 NPW NTHL1 NTN3 NUBP2 PAQR4 PDIA2 PDPK1 PGAP6 PGP PIGQ PKD1 PKMYT1 POLR3K PRR35 PRSS21 PRSS22 PRSS27 PRSS33 PRSS41 PTX4 RAB11FIP3 RAB26 RAB40C RGS11 RHBDF1 RHBDL1 RHOT2 RNF151 RNPS1 RPL3L RPS2 RPUSD1 SNRNP25 SOX8 SPSB3 SRRM2 SSTR5 STUB1 SYNGR3 TBC1D24 TBL3 TEDC2 TELO2 THOC6 TMEM204 TNFRSF12A TPSAB1 TPSB2 TPSD1 TPSG1 TRAF7 TSC2 TSR3 UBE2I UNKL UQCC4 WDR24 WDR90 WFIKKN1 ZG16B ZNF598
Column: cd-24-0772_supplementary_table_s7_suppst7.xlsx-AMP_for_naïve_group-Unnamed_5

Genes (52): ANKRD18B ARHGEF39 ARID3C ATOSB CA9 CCDC107 CCL19 CCL21 CCL27 CD72 CIMIP2B CNTFR CREB3 DCAF12 DCTN3 DNAI1 DNAJB5 ENHO FAM219A FAM221B FANCG GALT GBA2 HINT2 IL11RA KIF24 MSMP MYORG NOL6 NPR2 NUDT2 PIGO PRSS3 RGP1 RPP25L RUSC2 SIGMAR1 SIT1 SPAG8 SPATA31F1 SPATA31G1 SPMIP6 STOML2 TESK1 TLN1 TMEM8B TPM2 UBAP1 UBAP2 UBE2R2 UNC13B VCP
Column: cd-24-0772_supplementary_table_s7_suppst7.xlsx-AMP_for_naïve_group-Unnamed_6

Genes (8): ANAPC16 ASCC1 CHST3 DDIT4 DNAJB12 MICU1 PSAP SPOCK2
Column: cd-24-0772_supplementary_table_s7_suppst7.xlsx-AMP_for_naïve_group-Unnamed_8

Genes (5): GABRG1 GNPDA2 GUF1 KCTD8 YIPF7
Column: cd-24-0772_supplementary_table_s7_suppst7.xlsx-AMP_for_chemo_only_group-Unnamed_1

Genes (16): AP4M1 CNPY4 COPS6 GAL3ST4 GPC2 LAMTOR4 MBLAC1 MCM7 PILRB PVRIG SPDYE3 STAG3 TAF6 TRAPPC14 ZNF3 ZSCAN21
Column: cd-24-0772_supplementary_table_s7_suppst7.xlsx-AMP_for_chemo_only_group-Unnamed_2

Genes (17): ARFIP1 DCHS2 FGA FGB FGG FHDC1 LRAT MND1 NPY2R PLRG1 RBM46 RNF175 SFRP2 TIGD4 TLR2 TMEM131L TRIM2
Column: cd-24-0772_supplementary_table_s7_suppst7.xlsx-AMP_for_chemo_only_group-Unnamed_5

Genes (36): ADAMTSL4 ANXA9 ARNT BNIPL C1orf54 C1orf56 CDC42SE1 CERS2 CIART CTSK CTSS ECM1 ENSA GABPB2 GOLPH3L HORMAD1 LYSMD1 MCL1 MINDY1 MLLT11 MRPS21 PI4KB PIP5K1A PRPF3 PRUNE1 PSMD4 RPRD2 SCNM1 SEMA6C SETDB1 TARS2 TIPE2 TMOD4 TNFAIP8L2-SCNM1 VPS72 ZNF687
Column: cd-24-0772_supplementary_table_s7_suppst7.xlsx-AMP_for_chemo_only_group-Unnamed_10

Genes (6): DKK4 IKBKB POLB SLC20A2 SMIM19 VDAC3
Column: cd-24-0772_supplementary_table_s7_suppst7.xlsx-AMP_for_chemo_only_group-Unnamed_11

Genes (25): CLGN ELF2 ELMOD2 FREM3 GAB1 GYPE IL15 INPP4B MAML3 MGARP MGST2 NAA15 NDUFC1 NOAZFP NOCT PCDH18 RAB33B RNF150 SCOC SETD7 SLC7A11 SMARCA5 TBC1D9 UCP1 USP38
Column: cd-24-0772_supplementary_table_s7_suppst7.xlsx-AMP_for_chemo_only_group-Unnamed_14

Genes (20): ANGPTL5 ARHGAP42 BIRC2 BIRC3 CEP126 CFAP300 CNTN5 MMP1 MMP10 MMP12 MMP13 MMP20 MMP27 MMP3 MMP7 MMP8 PGR TMEM123 TRPC6 YAP1
Column: cd-24-0772_supplementary_table_s7_suppst7.xlsx-AMP_for_chemo_only_group-Unnamed_15

Genes (14): CA9 CREB3 FAM221B GBA2 HINT2 HRCT1 MSMP NPR2 OR13J1 RGP1 SPAG8 TLN1 TMEM8B TPM2
Column: cd-24-0772_supplementary_table_s7_suppst7.xlsx-AMP_for_chemo_only_group-Unnamed_16

Genes (14): ARK2C ARK2N ATP5F1A EPG5 HAUS1 KATNAL2 LOXHD1 PIAS2 PSTPIP2 SETBP1 SIGLEC15 SLC14A1 SLC14A2 ST8SIA5
Column: cd-24-0772_supplementary_table_s7_suppst7.xlsx-AMP_for_chemo_only_group-Unnamed_17

Genes (22): ABHD12B ARF6 ATL1 CDKL1 DMAC2L DNAAF2 KLHDC1 KLHDC2 L2HGDH LRR1 MAP4K5 MDGA2 MGAT2 NEMF NIN POLE2 PYGL RPL36AL RPS29 SAV1 SOS2 VCPKMT
Column: cd-24-0772_supplementary_table_s7_suppst7.xlsx-AMP_for_chemo_only_group-Unnamed_19

Genes (21): AKAP9 ANKIB1 CDK14 CDK6 CFAP69 CLDN12 CYP51A1 FAM133B FZD1 GATAD1 GTPBP10 KRIT1 LRRD1 MTERF1 PEX1 RBM48 SAMD9 STEAP1 STEAP2 TEX47 ZNF804B
Column: cd-24-0772_supplementary_table_s7_suppst7.xlsx-AMP_for_chemo_only_group-Unnamed_20

Genes (6): C21orf58 DIP2A PCNT PRMT2 S100B YBEY
Column: cd-24-0772_supplementary_table_s7_suppst7.xlsx-AMP_for_chemo_only_group-Unnamed_22

Genes (6): ADAMTS20 GXYLT1 PPHLN1 PRICKLE1 YAF2 ZCRB1
Column: cd-24-0772_supplementary_table_s7_suppst7.xlsx-AMP_for_chemo_only_group-Unnamed_23

Genes (89): ADAM15 ADAR AQP10 ARHGEF2 ASH1L ATP8B2 BGLAP CCT3 CFAP141 CHRNB2 CHTOP CKS1B CLK2 CREB3L4 CRTC2 DAP3 DCST1 DCST2 DENND4B DPM3 EFNA1 EFNA3 EFNA4 ENTREP3 FDPS FLAD1 GATAD2B GBA1 GLMP GON4L HAX1 HCN3 IL6R ILF2 INTS3 JTB KCNN3 KHDC4 KRTCAP2 LAMTOR2 LENEP LMNA LTAP1 MEX3A MSTO1 MTX1 MUC1 NPR1 NUP210L PAQR6 PBXIP1 PKLR PMF1 PMF1-BGLAP PMVK POU5F1B PYGO2 RAB13 RAB25 RIT1 RPS27 RUSC1 RXFP4 S100A1 S100A13 SCAMP3 SEMA4A SHC1 SHE SLC25A44 SLC27A3 SLC39A1 SLC50A1 SMG5 SNAPIN SSR2 SYT11 TDRD10 THBS3 TMEM79 TPM3 TRIM46 TSACC UBAP2L UBE2Q1 UBQLN4 VHLL YY1AP1 ZBTB7B
Column: cd-24-0772_supplementary_table_s7_suppst7.xlsx-AMP_for_chemo_only_group-Unnamed_25

Genes (45): ACTB AIMP2 AMZ1 AP5Z1 BRAT1 CARD11 CCZ1 CHST12 CYTH3 DAGLB EIF2AK1 EIF3B FBXL18 FOXK1 FSCN1 GNA12 GRID2IP INTS15 IQCE KDELR2 LFNG MAD1L1 MMD2 MRM2 NUDT1 OCM PAPOLB PMS2 RAC1 RADIL RBAK RBAK-RBAKDN RNF216 RSPH10B RSPH10B2 SDK1 SLC29A4 SNX8 TNRC18 TTYH3 USP42 WIPI2 ZDHHC4 ZNF12 ZNF853
Column: cd-24-0772_supplementary_table_s7_suppst7.xlsx-AMP_for_chemo_only_group-Unnamed_27

Genes (18): C20orf96 CSNK2A1 DEFB125 DEFB126 DEFB127 DEFB128 DEFB129 DEFB132 NRSN2 RBCK1 SCRT2 SLC52A3 SOX12 SRXN1 TBC1D20 TCF15 TRIB3 ZCCHC3
Column: cd-24-0772_supplementary_table_s7_suppst7.xlsx-AMP_for_chemo_only_group-Unnamed_30

Genes (11): GFER HS3ST6 MSRB1 NDUFB10 NOXO1 RNF151 RPL3L RPS2 SYNGR3 TBL3 ZNF598
Column: cd-24-0772_supplementary_table_s7_suppst7.xlsx-AMP_for_chemo_only_group-Unnamed_31

Genes (65): ATP5PO B3GALT5 BRWD1 CBR1 CBR3 CFAP298 CHAF1B CLDN14 CLIC6 CRYZL1 DNAJC28 DONSON DOP1B DYRK1A EPCIP ERG ETS2 EVA1C GART GET1 HLCS HMGN1 HUNK IFNAR1 IFNAR2 IFNGR2 IGSF5 IL10RB ITSN1 KCNE1 KCNE2 KCNJ15 KCNJ6 KRTAP11-1 KRTAP19-8 KRTAP7-1 KRTAP8-1 LCA5L MIS18A MORC3 MRAP MRPS6 OLIG1 OLIG2 PAXBP1 PIGP PSMG1 RCAN1 RIPPLY3 RUNX1 SCAF4 SETD4 SH3BGR SIM2 SLC5A3 SMIM11 SOD1 SON SYNJ1 TCP10L TIAM1 TMEM50B TTC3 URB1 VPS26C
Column: cd-24-0772_supplementary_table_s7_suppst7.xlsx-AMP_for_chemo_only_group-Unnamed_34

Genes (8): ACTR10 ARID4A ARMH4 DACT1 KIAA0586 PSMA3 TIMM9 TOMM20L
Column: cd-24-0772_supplementary_table_s7_suppst7.xlsx-AMP_for_chemo_only_group-Unnamed_35

Genes (9): ADAD1 AFG2A BBS12 BLTP1 FGF2 IL2 IL21 NUDT6 SPRY1
Column: cd-24-0772_supplementary_table_s7_suppst7.xlsx-AMP_for_chemo_only_group-Unnamed_37

Genes (26): ANKRD52 APOF CDK2 CNPY2 COQ10A CS DGKA ERBB3 ESYT1 IKZF4 IL23A MYL6 MYL6B NABP2 PA2G4 PAN2 PMEL RAB5B RNF41 RPL41 RPS26 SLC39A5 SMARCC2 STAT2 SUOX ZC3H10
Column: cd-24-0772_supplementary_table_s7_suppst7.xlsx-AMP_for_chemo_only_group-Unnamed_38

Genes (31): ANKRD46 ATP6V1C1 AZIN1 COX6C ERICH5 FBXO43 GRHL2 KCNS2 KLF10 LAPTM4B MATN2 MTDH NCALD NIPAL2 ODF1 OSR2 PABPC1 POLR2K POP1 RGS22 RIDA RNF19A RPL30 RRM2B SNX31 SPAG1 STK3 UBR5 VPS13B YWHAZ ZNF706
Column: cd-24-0772_supplementary_table_s7_suppst7.xlsx-AMP_for_chemo_only_group-Unnamed_39

Genes (26): ACP2 AGBL2 ARFGAP2 C1QTNF4 CELF1 CKAP5 CSTPP1 DDB2 F2 FAM180B FNBP4 KBTBD4 LRP4 MADD MTCH2 MYBPC3 NDUFS3 NR1H3 NUP160 PACSIN3 PSMC3 PTPMT1 RAPSN SLC39A13 SPI1 ZNF408
Column: cd-24-0772_supplementary_table_s7_suppst7.xlsx-AMP_for_chemo_only_group-Unnamed_40

Genes (13): CHAC1 DLL4 EXD1 INO80 NDUFAF1 NUSAP1 OIP5 PPP1R14D RHOV RTF1 SPINT1 VPS18 ZFYVE19
Column: cd-24-0772_supplementary_table_s7_suppst7.xlsx-AMP_for_chemo_only_group-Unnamed_42

Genes (35): AADAT ANXA10 CBR4 CEP44 CLCN3 CPE DDX60 DDX60L FBXO8 FSTL5 GALNT7 GALNTL6 GK3 HAND2 HMGB2 HPF1 HPGD KLHL2 MFAP3L MSMO1 NAF1 NEK1 NPY1R NPY5R PALLD SAP30 SCRG1 SH3RF1 SPOCK3 TKTL2 TLL1 TMA16 TMEM192 TRIM60 TRIM61
Column: cd-24-0772_supplementary_table_s7_suppst7.xlsx-AMP_for_chemo_only_group-Unnamed_43

Genes (39): AGPAT5 ANGPT2 CSMD1 DEFA1 DEFA1B DEFA3 DEFA4 DEFA5 DEFA6 DEFB1 DEFB103A DEFB103B DEFB104A DEFB104B DEFB105A DEFB105B DEFB106A DEFB106B DEFB107A DEFB107B DEFB109B DEFB4A DEFB4B FAM90A10 FAM90A13 FAM90A14 FAM90A18 FAM90A19 FAM90A20 FAM90A5 FAM90A7 FAM90A8 FAM90A9 MCPH1 PRAG1 SPAG11A SPAG11B XKR5 ZNF705G
Column: cd-24-0772_supplementary_table_s7_suppst7.xlsx-AMP_for_chemo_only_group-Unnamed_44

Genes (42): ASB2 ATXN3 BTBD7 CATSPERB CCDC197 CHGA COX8C CPSF2 DDX24 DICER1 FAM181A FBLN5 GOLGA5 GON7 GSC IFI27 IFI27L1 IFI27L2 ITPK1 LGMN LYSET MOAP1 NDUFB1 OTUB2 PPP4R3A PPP4R4 PRIMA1 RIN3 SERPINA1 SERPINA10 SERPINA11 SERPINA12 SERPINA3 SERPINA4 SERPINA5 SERPINA6 SERPINA9 SLC24A4 TC2N TRIP11 UBR7 UNC79
Column: cd-24-0772_supplementary_table_s7_suppst7.xlsx-AMP_for_chemo_only_group-Unnamed_45

Genes (18): ADGRA2 ADRB3 ASH2L BAG4 BRF2 DDHD2 EIF4EBP1 ERLIN2 FGFR1 GOT1L1 LETM2 LSM1 NSD3 PLPBP PLPP5 RAB11FIP1 STAR ZNF703
Column: cd-24-0772_supplementary_table_s7_suppst7.xlsx-AMP_for_chemo_only_group-Unnamed_46

Genes (13): PCDHB10 PCDHB11 PCDHB12 PCDHB13 PCDHB14 PCDHB15 PCDHB16 PCDHB4 PCDHB5 PCDHB6 PCDHB7 PCDHB8 PCDHB9
Column: cd-24-0772_supplementary_table_s7_suppst7.xlsx-AMP_for_chemo_radiation_group-Unnamed_2

Genes (7): EHBP1L1 FAM89B KCNK7 LTBP3 MAP3K11 SCYL1 ZNRD2
Column: cd-24-0772_supplementary_table_s7_suppst7.xlsx-AMP_for_chemo_radiation_group-Unnamed_3

Genes (9): EVX2 HOXD10 HOXD11 HOXD12 HOXD13 HOXD4 HOXD8 HOXD9 LNPK
Column: cd-24-0772_supplementary_table_s7_suppst7.xlsx-AMP_for_chemo_radiation_group-Unnamed_6

Genes (6): OR10P1 OR6C2 OR6C4 OR6C68 OR6C70 OR6C76
Column: cd-24-0772_supplementary_table_s7_suppst7.xlsx-AMP_for_chemo_radiation_group-Unnamed_7

Genes (5): LPXN OR5B12 OR5B2 OR5B21 OR5B3
Column: cd-24-0772_supplementary_table_s7_suppst7.xlsx-AMP_for_chemo_radiation_group-Unnamed_13

Genes (6): CAPN12 ECH1 HNRNPL LGALS4 LGALS7 LGALS7B
Column: cd-24-0772_supplementary_table_s7_suppst7.xlsx-AMP_for_chemo_radiation_group-Unnamed_15

Genes (14): EVX1 HOXA1 HOXA10 HOXA10-HOXA9 HOXA11 HOXA13 HOXA2 HOXA3 HOXA4 HOXA5 HOXA6 HOXA7 HOXA9 SKAP2
Column: cd-24-0772_supplementary_table_s7_suppst7.xlsx-AMP_for_chemo_radiation_group-Unnamed_16

Genes (8): ACRV1 CHEK1 HYLS1 PATE1 PATE2 PATE3 PATE4 PUS3
Column: cd-24-0772_supplementary_table_s7_suppst7.xlsx-AMP_for_chemo_radiation_group-Unnamed_19

Genes (24): ALYREF ANAPC11 ARHGDIA ARL16 ASPSCR1 CCDC137 GCGR HGS MAFG MCRIP1 MRPL12 MYADML2 NOTUM NPB NPLOC4 OXLD1 P4HB PCYT2 PDE6G PPP1R27 PYCR1 SIRT7 SLC25A10 TSPAN10
Column: cd-24-0772_supplementary_table_s7_suppst7.xlsx-AMP_for_chemo_radiation_group-Unnamed_22

Genes (23): AEBP1 CAMK2B CCM2 DBNL DDX56 FASTKD4 GCK H2AZ2 MYL7 MYO1G NACAD NPC1L1 NUDCD3 OGDH PGAM2 POLD2 POLM PPIA PURB RAMP3 TMED4 YKT6 ZMIZ2
Column: cd-24-0772_supplementary_table_s7_suppst7.xlsx-AMP_for_chemo_radiation_group-Unnamed_23

Genes (23): CAPN3 CDAN1 EHD4 GANC HAUS2 JMJD7 JMJD7-PLA2G4B LRRC57 LTK MAPKBP1 MGA PLA2G4B PLA2G4D PLA2G4E PLA2G4F RPAP1 SNAP23 SPTBN5 STARD9 TMEM87A TYRO3 VPS39 ZNF106
Column: cd-24-0772_supplementary_table_s7_suppst7.xlsx-AMP_for_chemo_radiation_group-Unnamed_26

Genes (24): ARL10 CDHR2 CLTB EIF4E1B FAF2 FGFR4 GPRIN1 HIGD2A HK3 KIAA1191 LMAN2 MXD3 NOP16 NSD1 PRELID1 RAB24 RGS14 RNF44 SIMC1 SNCB TSPAN17 UIMC1 UNC5A ZNF346
Column: cd-24-0772_supplementary_table_s7_suppst7.xlsx-AMP_for_chemo_radiation_group-Unnamed_32

Genes (7): B4GALNT4 IFITM1 IFITM2 IFITM3 IFITM5 PKP3 SIGIRR
Column: cd-24-0772_supplementary_table_s7_suppst7.xlsx-AMP_for_chemo_radiation_group-Unnamed_33

Genes (59): ABTB1 ACAD9 ADCY5 ALDH1L1 C3orf22 CCDC14 CFAP100 CFAP92 CHCHD6 CHST13 CNBP COPG1 DNAJB8 EEFSEC EFCAB12 EFCC1 GATA2 GP9 H1-10 H1-8 HACD2 HEG1 HMCES IFT122 ISY1 ISY1-RAB43 ITGB5 KALRN KBTBD12 KLF15 MBD4 MCM2 MGLL MUC13 MYLK OSBPL11 PDIA5 PLXNA1 PLXND1 PODXL2 RAB43 RAB7A RHO ROPN1 ROPN1B RPN1 RUVBL1 SEC22A SEC61A1 SEMA5B SLC12A8 SLC41A3 SNX4 TPRA1 TXNRD3 UMPS UROC1 ZNF148 ZXDC
Column: cd-24-0772_supplementary_table_s7_suppst7.xlsx-AMP_for_chemo_radiation_group-Unnamed_35

Genes (7): ACR ARSA CHKB CPT1B MAPK8IP2 RABL2B SHANK3
Column: cd-24-0772_supplementary_table_s7_suppst7.xlsx-AMP_for_chemo_radiation_group-Unnamed_36

Genes (238): ABHD14A ABHD14A-ACY1 ABHD14B ABHD5 ACAA1 ACVR2B ACY1 ALAS1 ALS2CL AMIGO3 AMT ANO10 APEH ARIH2 ATRIP BAP1 BSN C3orf18 C3orf62 CACNA2D2 CAMKV CAMP CCDC12 CCDC13 CCDC51 CCDC71 CCK CCR1 CCR2 CCR3 CCR5 CCR8 CCR9 CCRL2 CDC25A CDCP1 CDHR4 CELSR3 CISH CLEC3B COL7A1 CSPG5 CSRNP1 CTNNB1 CX3CR1 CXCR6 CYB561D2 CYP8B1 DAG1 DALRD3 DCAF1 DHX30 DLEC1 DNAH1 DOCK3 DUSP7 EIF1B ELP6 ENTPD3 EXOG EXOSC7 FBXW12 FYCO1 GASK1A GLT8D1 GLYCTK GMPPB GNAI2 GNAT1 GNL3 GORASP1 GPR62 GPX1 GRM2 HEMK1 HHATL HIGD1A HYAL1 HYAL2 HYAL3 IFRD2 IHO1 IMPDH2 INKA1 IP6K1 IP6K2 IQCF1 IQCF2 IQCF3 IQCF5 IQCF6 ITIH1 ITIH3 ITIH4 KIAA1143 KIF15 KIF9 KLHDC8B KLHL18 KLHL40 KRABD1 LAMB2 LARS2 LIMD1 LRRC2 LSMEM2 LTF LYZL4 LZTFL1 MANF MAP4 MAPKAPK3 MOBP MON1A MST1 MST1R MUSTN1 MYD88 MYL3 MYRIP NBEAL2 NCKIPSD NDUFAF3 NEK4 NICN1 NISCH NKTR NME6 NPRL2 NT5DC2 OXSR1 P4HTM PARP3 PBRM1 PCBP4 PFKFB4 PHF7 PLCD1 PLXNB1 POC1A POMGNT2 PPM1M PRKAR2A PRKCD PRSS50 PTH1R PTPN23 QRICH1 RAD54L2 RASSF1 RBM15B RBM5 RBM6 RFT1 RHOA RNF123 RPL14 RPL29 RPSA RRP9 RTP3 SACM1L SCAP SCN10A SCN11A SCN5A SEC22C SEMA3B SEMA3F SEMA3G SETD2 SFMBT1 SHISA5 SLC22A13 SLC22A14 SLC25A20 SLC25A38 SLC26A6 SLC38A3 SLC6A20 SMARCC1 SNRK SPCS1 SPINK8 SS18L2 STAB1 STIMATE STIMATE-MUSTN1 TCAIM TCTA TEX264 TGM4 TKT TLR9 TMA7 TMEM115 TMEM158 TMEM42 TMEM89 TMIE TNNC1 TOPAZ1 TRAIP TRAK1 TREX1 TTC21A TUSC2 TWF2 UBA7 UCN2 ULK4 UQCC5 UQCRC1 USP19 USP4 VILL VIPR1 WDR48 WDR6 WDR82 XCR1 XIRP1 XYLB ZBTB47 ZDHHC3 ZKSCAN7 ZMYND10 ZNF197 ZNF35 ZNF445 ZNF501 ZNF502 ZNF589 ZNF619 ZNF620 ZNF621 ZNF660 ZNF662
Column: cd-24-0772_supplementary_table_s7_suppst7.xlsx-AMP_for_chemo_radiation_group-Unnamed_38

Genes (39): BRSK1 CCDC106 COX6B2 DNAAF3 EPN1 EPS8L1 FIZ1 GARIN5B HSPBP1 IL11 ISOC2 KMT5C NAT14 NLRP9 PPP1R12C PPP6R1 PTPRH RDH13 RPL28 SBK2 SBK3 SHISA7 SSC5D SYT5 TMEM150B TMEM190 TMEM238 TMEM86B TNNI3 TNNT1 U2AF2 UBE2S ZNF524 ZNF579 ZNF580 ZNF581 ZNF628 ZNF784 ZNF865
Column: cd-24-0772_supplementary_table_s7_suppst7.xlsx-AMP_for_chemo_radiation_group-Unnamed_41

Genes (32): ANXA13 ASAP1 ATAD2 C8orf76 CYRIB DERL1 FAM91A1 FBXO32 FER1L6 GSDMC HAS2 KLHL38 LRATD2 MTSS1 MYC NDUFB9 NSMCE2 NTAQ1 POU5F1B RNF139 SACK1A SNTB1 SQLE TATDN1 TBC1D31 TMEM65 TRIB1 TYW2 WASHC5 ZHX1 ZHX2 ZNF572
Column: cd-24-0772_supplementary_table_s7_suppst7.xlsx-AMP_for_chemo_radiation_group-Unnamed_42

Genes (9): C1orf50 CCDC30 CLDN19 ERMAP P3H1 PPIH SVBP YBX1 ZNF691
Column: cd-24-0772_supplementary_table_s7_suppst7.xlsx-AMP_for_chemo_radiation_group-Unnamed_45

Genes (6): NEUROD4 OR10A7 OR6C6 OR6C74 OR9K2 TESPA1
Column: cd-24-0772_supplementary_table_s7_suppst7.xlsx-AMP_for_chemo_radiation_group-Unnamed_46

Genes (7): CNTF FAM111A FAM111B GLYAT GLYATL1 GLYATL2 ZFP91
Column: cd-24-0772_supplementary_table_s7_suppst7.xlsx-AMP_for_chemo_radiation_group-Unnamed_47

Genes (16): ABCF3 ALG3 AP2M1 CAMK2N2 CHRD CLCN2 DVL3 ECE2 EIF2B5 EIF4G1 EPHB3 FAM131A POLR2H PSMD2 THPO VWA5B2
Column: cd-24-0772_supplementary_table_s7_suppst7.xlsx-AMP_for_chemo_radiation_group-Unnamed_52

Genes (27): BICDL2 CLDN6 CLDN9 ELOB FLYWCH1 FLYWCH2 GREP1 HCFC1R1 IL32 KCTD5 KREMEN2 MMP25 OR1F1 PAQR4 PKMYT1 PRSS21 PRSS22 PRSS27 PRSS33 PRSS41 SRRM2 THOC6 TNFRSF12A ZG16B ZNF205 ZNF213 ZSCAN10
Column: cd-24-0772_supplementary_table_s7_suppst7.xlsx-AMP_for_chemo_radiation_group-Unnamed_55

Genes (50): ACAP3 AGRN ANKRD65 ATAD3A ATAD3B ATAD3C AURKAIP1 B3GALT6 C1QTNF12 C1orf159 CALML6 CCNL2 CDK11A CDK11B CPTP DVL1 FNDC10 GNB1 HES4 INTS11 ISG15 KLHL17 MIB2 MMP23B MRPL20 MXRA8 NADK NOC2L OR4F16 OR4F29 OR4F3 OR4F5 PERM1 PLEKHN1 PUSL1 RNF223 SAMD11 SCNN1D SDF4 SLC35E2B SSU72 TAS1R3 TMEM240 TMEM278 TMEM52 TNFRSF18 TNFRSF4 TTLL10 UBE2J2 VWA1
Column: cd-24-0772_supplementary_table_s7_suppst7.xlsx-AMP_for_chemo_radiation_group-Unnamed_61

Genes (16): CNPY1 DNAJB6 DYNC2I1 EN2 ESYT2 INSIG1 LMBR1 MNX1 NCAPG2 NOM1 PTPRN2 RBM33 RNF32 SHH UBE3C VIPR2
Column: cd-24-0772_supplementary_table_s7_suppst7.xlsx-AMP_for_chemo_radiation_group-Unnamed_65

Genes (10): ANKRD29 CABLES1 CABYR LAMA3 NPC1 OSBPL1A RIOK3 RMC1 SLC35D4 TTC39C
Column: cd-24-0772_supplementary_table_s7_suppst7.xlsx-AMP_for_chemo_radiation_group-Unnamed_68

Genes (5): DEFB125 DEFB126 DEFB127 DEFB128 DEFB129
Column: cd-24-0772_supplementary_table_s7_suppst7.xlsx-AMP_for_chemo_radiation_group-Unnamed_69

Genes (32): ARID3B CCDC33 CLK3 COMMD4 COX5A CPLX3 CSK CYP11A1 CYP1A1 CYP1A2 EDC3 FAM219B GOLGA6A GOLGA6C GOLGA6D ISLR ISLR2 LMAN1L MAN2C1 MPI NEIL1 PML PPCDC PRMT2IP RPP25 SCAMP2 SCAMP5 SEMA7A SIN3A STRA6 UBL7 ULK3
Column: cd-24-0772_supplementary_table_s7_suppst7.xlsx-AMP_for_chemo_radiation_group-Unnamed_72

Genes (5): CLN3 EIF3C EIF3CL SBK1 XPO6
Column: cd-24-0772_supplementary_table_s7_suppst7.xlsx-AMP_for_chemo_radiation_group-Unnamed_74

Genes (107): ADAM15 ADAR AQP10 ARHGEF2 ASH1L ATP8B2 BCAN BGLAP CCT3 CFAP141 CHRNB2 CHTOP CKS1B CLK2 CRABP2 CREB3L4 CRTC2 DAP3 DCST1 DCST2 DENND4B DPM3 EFNA1 EFNA3 EFNA4 ENTREP3 FDPS FLAD1 GATAD2B GBA1 GLMP GON4L GPATCH4 HAPLN2 HAX1 HCN3 HDGF IL6R ILF2 INSRR INTS3 IQGAP3 ISG20L2 JTB KCNN3 KHDC4 KRTCAP2 LAMTOR2 LENEP LMNA LTAP1 MEF2D METTL25B MEX3A MRPL24 MSTO1 MTX1 MUC1 NAXE NES NPR1 NTRK1 NUP210L PAQR6 PBXIP1 PKLR PMF1 PMF1-BGLAP PMVK POU5F1B PRCC PYGO2 RAB13 RAB25 RHBG RIT1 RPS27 RUSC1 RXFP4 S100A1 S100A13 SCAMP3 SEMA4A SH2D2A SHC1 SHE SLC25A44 SLC27A3 SLC39A1 SLC50A1 SMG5 SNAPIN SSR2 SYT11 TDRD10 THBS3 TMEM79 TPM3 TRIM46 TSACC TTC24 UBAP2L UBE2Q1 UBQLN4 VHLL YY1AP1 ZBTB7B
Column: cd-24-0772_supplementary_table_s7_suppst7.xlsx-AMP_for_chemo_radiation_group-Unnamed_81

Genes (17): AKAP10 ALDH3A1 ALDH3A2 CDRT15L2 DHRS7B KCNJ12 KCNJ18 LGALS9B MAP2K3 NATD1 RNF112 SLC47A1 SLC47A2 SPECC1 TMEM11 ULK2 USP22
Column: cd-24-0772_supplementary_table_s7_suppst7.xlsx-AMP_for_chemo_radiation_group-Unnamed_86

Genes (6): OR51B5 OR51I1 OR51I2 OR51Q1 OR52D1 UBQLN3
Column: cd-24-0772_supplementary_table_s7_suppst7.xlsx-AMP_for_chemo_radiation_group-Unnamed_89

Genes (29): ADPRHL1 ANKRD10 ARHGEF7 ATP11A ATP4B CARS2 CDC16 CUL4A DCUN1D2 F10 F7 GAS6 GRK1 GRTP1 ING1 LAMP1 MCF2L NAXD PCID2 PROZ RAB20 RASA3 SLC9D1 SOX1 SPACA7 TEX29 TFDP1 TMEM255B TUBGCP3
Column: cd-24-0772_supplementary_table_s7_suppst7.xlsx-AMP_for_chemo_radiation_group-Unnamed_90

Genes (54): FOLH1 OR10AG1 OR4A15 OR4A16 OR4A47 OR4A5 OR4B1 OR4C11 OR4C12 OR4C13 OR4C15 OR4C16 OR4C3 OR4C45 OR4C46 OR4C6 OR4P4 OR4S1 OR4S2 OR4X1 OR4X2 OR5AS1 OR5D13 OR5D14 OR5D16 OR5D18 OR5F1 OR5I1 OR5J2 OR5L1 OR5L2 OR5M3 OR5M8 OR5M9 OR5T1 OR5T2 OR5T3 OR5W2 OR8H1 OR8H2 OR8H3 OR8I2 OR8J1 OR8J3 OR8K1 OR8K3 OR8K5 OR8U1 OR8U3 OR8U8 PTPRJ TRIM48 TRIM51 TRIM64C
Column: cd-24-0772_supplementary_table_s7_suppst7.xlsx-AMP_for_chemo_radiation_group-Unnamed_91

Genes (34): AK3 BRD10 CD274 CDC37L1 DMAC1 ERMP1 GLDC GLIS3 IL33 INSL4 INSL6 JAK2 KCNV2 KDM4C LURAP1L MLANA PDCD1LG2 PLGRKT PLPP6 PTPRD PUM3 RANBP6 RCL1 RFX3 RIC1 RLN1 RLN2 SLC1A1 SMARCA2 SPATA6L TPD52L3 TYRP1 UHRF2 VLDLR
Column: cd-24-0772_supplementary_table_s7_suppst7.xlsx-DEL_for_naïve_group-Unnamed_1

Genes (164): ACAA2 ADNP2 ALPK2 ARK2C ARK2N ASXL3 ATP5F1A ATP8B1 ATP9B B4GALT6 BCL2 BOD1L2 C18orf32 C18orf54 C18orf63 CBLN2 CCBE1 CCDC102B CCDC178 CCDC68 CD226 CDH19 CDH2 CDH20 CDH7 CELF4 CFAP53 CNDP1 CNDP2 CPLX4 CTDP1 CTIF CXXC1 CYB5A DCC DIPK1C DOK6 DSC1 DSC2 DSC3 DSEL DSG1 DSG2 DSG3 DSG4 DTNA DYM DYNAP ELAC1 ELOA2 ELP2 EPG5 FBXO15 FECH FHOD3 GALNT1 GALR1 GAREM1 GRP HAUS1 HDHD2 HMSD HSBP1L1 IER3IP1 INO80C KATNAL2 KCNG2 KDSR KIAA1328 KLHL14 LIPG LMAN1 LOXHD1 MALT1 MAPK4 MAPRE2 MBD1 MBD2 MBP MC4R ME2 MEP1B MEX3C MOCOS MRO MYO5B NARS1 NEDD4L NETO1 NFATC1 NOL4 ONECUT2 PARD6G PHLPP1 PIAS2 PIGN PIK3C3 PMAIP1 POLI PSTPIP2 PTGR3 RAB27B RAX RBFA RELCH RIT2 RMP24 RNF125 RNF138 RNF152 RPL17 RPRD1A RTTN SALL3 SEC11C SERPINB10 SERPINB11 SERPINB12 SERPINB13 SERPINB2 SERPINB3 SERPINB4 SERPINB5 SERPINB7 SERPINB8 SETBP1 SIGLEC15 SKA1 SLC14A1 SLC14A2 SLC25A52 SLC39A6 SLC66A2 SMAD2 SMAD4 SMAD7 SMIM21 SOCS6 ST8SIA3 ST8SIA5 STARD6 SYT4 TCF4 TIMM21 TMX3 TNFRSF11A TPGS2 TRAPPC8 TSHZ1 TTR TXNL1 TXNL4A VPS4B WDR7 ZBTB7C ZCCHC2 ZNF236 ZNF24 ZNF396 ZNF397 ZNF407 ZNF516 ZNF532 ZSCAN30
Column: cd-24-0772_supplementary_table_s7_suppst7.xlsx-DEL_for_naïve_group-Unnamed_2

Genes (123): ABT1 ACOT13 ALDH5A1 ATXN1 BTN1A1 BTN2A1 BTN2A2 BTN3A1 BTN3A2 BTN3A3 C6orf62 CAP2 CARMIL1 CD83 CDKAL1 DCDC2 DEK DTNBP1 E2F3 FAM8A1 GMNN GMPR GPLD1 GPX5 GPX6 H1-1 H1-2 H1-3 H1-4 H1-5 H1-6 H2AC1 H2AC11 H2AC12 H2AC13 H2AC14 H2AC15 H2AC16 H2AC17 H2AC4 H2AC6 H2AC7 H2AC8 H2BC1 H2BC11 H2BC12 H2BC13 H2BC14 H2BC15 H2BC17 H2BC3 H2BC5 H2BC9 H3C1 H3C10 H3C11 H3C12 H3C2 H3C3 H3C4 H3C6 H3C7 H3C8 H4C1 H4C11 H4C12 H4C13 H4C2 H4C3 H4C4 H4C5 H4C6 H4C7 H4C8 H4C9 HDGFL1 HFE HMGN4 ID4 JARID2 KDM1B KIAA0319 KIF13A MBOAT1 MRS2 MYLIP NHLRC1 NKAPL NRSN1 NUP153 OR2B2 OR2B6 PGBD1 POM121L2 PRL PRSS16 RBM24 RIPOR2 RNF144B RNF182 SCAND3 SCGN SLC17A1 SLC17A2 SLC17A3 SLC17A4 SOX4 TDP2 TPMT TRIM38 ZKSCAN3 ZKSCAN4 ZKSCAN8 ZNF165 ZNF184 ZNF322 ZNF391 ZSCAN12 ZSCAN16 ZSCAN23 ZSCAN26 ZSCAN31 ZSCAN9
Column: cd-24-0772_supplementary_table_s7_suppst7.xlsx-DEL_for_naïve_group-Unnamed_4

Genes (5): CBX4 CCDC40 EIF4A3 GAA TBC1D16
Column: cd-24-0772_supplementary_table_s7_suppst7.xlsx-DEL_for_naïve_group-Unnamed_6

Genes (373): AADACL3 AADACL4 ACOT7 ACTL8 ADGRB2 AGMAT AGTRAP AHDC1 AJAP1 AK2 AKR7A2 AKR7A3 AKR7L ALDH4A1 ALPL ANGPTL7 ARHGEF10L ARHGEF19 ARID1A ASAP3 ATP13A2 ATP5IF1 AUNIP BSDC1 C1QA C1QB C1QC C1orf174 C1orf94 CA6 CAMK2N1 CAMTA1 CAPZB CASP9 CASZ1 CATSPER4 CCDC28B CD164L2 CD52 CDA CDC42 CELA2A CELA2B CELA3A CELA3B CENPS CENPS-CORT CEP85 CFAP107 CHD5 CIROZ CLCN6 CLCNKA CLCNKB CLIC4 CLSTN1 CNKSR1 CNR2 COL16A1 CORT CPLANE2 CROCC CRYBG2 CSMD2 CTNNBIP1 CTRC DCDC2B DDI2 DDOST DFFA DHDDS DHRS3 DISP3 DNAJC11 DNAJC16 DNAJC8 DRAXIN E2F2 ECE1 EFHD2 EIF3I EIF4G3 ELOA EMC1 ENO1 EPB41 EPHA2 EPHA8 EPHB2 ERRFI1 ESPN EXOSC10 EXTL1 EYA3 FABP3 FAM110D FAM131C FAM167B FAM43B FAM76A FBLIM1 FBXO2 FBXO42 FBXO44 FBXO6 FCN3 FGR FHAD1 FNDC5 FUCA1 GALE GJA4 GJB3 GJB4 GJB5 GMEB1 GPATCH3 GPN2 GPR153 GPR157 GPR3 GRHL3 H6PD HCRTR1 HDAC1 HES2 HES3 HMGB4 HMGCL HMGN2 HNRNPCL1 HNRNPR HP1BP3 HPCA HSPB7 HSPG2 HTR1D HTR6 ICMT ID3 IFFO2 IFI6 IFNLR1 IGSF21 IL22RA1 IQCC KAZN KCNAB2 KDF1 KDM1A KHDRBS1 KIAA2013 KIF17 KIF1B KLHDC7A KLHL21 KPNA6 LAPTM5 LCK LDLRAD2 LDLRAP1 LIN28A LRRC38 LUZP1 LYPLA2 LZIC MACO1 MAD2L2 MAN1C1 MAP3K6 MARCKSL1 MASP2 MATN1 MECR MED18 MFAP2 MFN2 MICOS10 MICOS10-NBL1 MIIP MRTO4 MTFR1L MTHFR MTOR MUL1 MYOM3 NBL1 NBPF1 NBPF3 NCMAP NECAP2 NHSL3 NIPAL3 NKAIN1 NMNAT1 NOL9 NPHP4 NPPA NPPB NR0B2 NUDC OPRD1 OTUD3 PADI1 PADI2 PADI3 PADI4 PADI6 PAFAH2 PAQR7 PARK7 PAX7 PDIK1L PDPN PEF1 PER3 PEX14 PGD PHACTR4 PHC2 PHF13 PIGV PIK3CD PINK1 PITHD1 PLA2G2A PLA2G2C PLA2G2D PLA2G2E PLA2G2F PLA2G5 PLEKHG5 PLEKHM2 PLOD1 PNRC2 PPP1R8 PRAMEF1 PRAMEF10 PRAMEF11 PRAMEF12 PRAMEF13 PRAMEF14 PRAMEF15 PRAMEF17 PRAMEF18 PRAMEF19 PRAMEF2 PRAMEF20 PRAMEF22 PRAMEF4 PRAMEF5 PRAMEF6 PRAMEF7 PRAMEF8 PRAMEF9 PRDM2 PTAFR PTP4A2 PTPRU PUM1 RAB42 RAP1GAP RBBP4 RBP7 RCAN3 RCC1 RCC2 RERE RHCE RHD RNF186 RNF19B RNF207 RPA2 RPL11 RPL22 RPS6KA1 RSRP1 RUNX3 S100PBP SDC3 SDHB SELENON SERINC2 SESN2 SFN SH2D5 SH3BGRL3 SLC25A33 SLC25A34 SLC2A5 SLC2A7 SLC30A2 SLC45A1 SLC66A1 SLC9A1 SMPDL3B SNRNP40 SPATA21 SPEN SPOCD1 SPSB1 SRARP SRM SRRM1 SRSF10 SRSF4 STMN1 STPG1 STX12 SYF2 SYNC SYTL1 SZRD1 TAF12 TARDBP TAS1R1 TAS1R2 TCEA3 TENT5B THAP3 THEMIS2 TINAGL1 TMCO4 TMEM200B TMEM201 TMEM222 TMEM234 TMEM39B TMEM50A TMEM51 TMEM54 TMEM82 TNFRSF1B TNFRSF25 TNFRSF8 TNFRSF9 TRIM62 TRIM63 TRNAU1AP TRNP1 TSLIG1 TSSK3 TXLNA UBE4B UBIAD1 UBR4 UBXN10 UBXN11 UQCRHL USP48 UTS2 VAMP3 VPS13D VWA5B1 WASF2 WDTC1 WNT4 XKR8 YARS1 YTHDF2 ZBTB17 ZBTB40 ZBTB48 ZBTB8A ZBTB8B ZCCHC17 ZDHHC18 ZNF362 ZNF436 ZNF593 ZNF683 ZSCAN20
Column: cd-24-0772_supplementary_table_s7_suppst7.xlsx-DEL_for_naïve_group-Unnamed_7

Paper: PMC13223546 (part 1 of 2)
